Paper: PMC8977792
Gene lists read by software from the paper's tables and supplementary files (Rummagene). Names were converted to human gene symbols, whatever the organism studied; row order is not kept.

Column: jitc-2021-004149supp001.xlsx-Upregulated_genes-Table_S1_Differentially_expressed_genes_in_patients_with_PFS_16_weeks
Genes (510): LRRC32 CCR1 PCDHA3 ATP9A ST14 TMSB15B TGFB1I1 MICAL3 GRIN2D SLC25A23 TNFRSF10D SLC22A23 CYP1A1 AMIGO1 FCGR3A BAX BCL7A ITGB2 ACADSB MACROD1 GUF1 FXYD5 ZNF469 CGNL1 TSPYL1 S100A12 RAP2B COXFA4L3 SLIT2 VCAM1 MID2 APOBR HIRA TMEM120A MICAL1 LZTS1 CD34 NICOL1 FBLIM1 NIBAN2 ECH1 H2AC6 MDFI COL6A3 GPR161 CXCL12 ACSS2 HSDL2 MRPL37 BCL2A1 NAA50 VDAC1 PLA2G7 HSPA4L TSPAN8 DOK1 CCL3 CSF1R MEIS3 SELPLG GLIPR1 IGLON5 DSP BCL2L13 HCLS1 ETFDH SRC TMEM44 HLA-DPB1 CD93 HS3ST2 CXCL8 EDNRA SYTL1 BDH1 PAIP2B SCPEP1 MET SLC2A1 RGS10 CALHM2 CCRL2 SBSPON METRNL PYCARD CREB3L1 HADHB ARPC1B VCAN MT-ND6 IMPA2 PCDH17 GJC1 FAM169A PTCD3 ARL4C NCS1 OLFML3 MMP19 TGFB1 KCNN4 TWIST1 MMP25 CSF2RA COL8A1 RASEF PATJ ADAM8 PLVAP HLA-DRA NDN GCAT FAHD2B SLC28A1 SYK BATF3 WWC3 SASH3 CAPG ALOX5AP TMEM98 REEP4 C1QTNF5 MFN2 S100A11 HAPLN1 TRPC1 EFHD2 NUDT11 ITGAX COMT PM20D2 NOTCH3 LAMP5 PCYOX1L LEF1 KLB HIGD1B CRMP1 GRN COL5A3 STK39 FBLN1 PCMTD2 CD276 PCDH18 CLEC5A HMOX1 TMEM204 ALDH1B1 CORO1B MYH3 ARHGEF10 TGFBI KCTD15 PLIN4 APOL3 ROBO1 SPRN ARHGAP22 NME3 ABCA5 TBX2 TM4SF1 SFRP2 CNKSR3 SIGLEC9 C8orf58 CRIP2 MBOAT2 PDGFRB CPT1B CHD3 TREM1 CCNJL PRKAA2 BEX4 HCST NBL1 LBH USP53 PCDHGA3 TLL1 LPIN1 COQ3 WIPF3 TAX1BP3 MYCN HEPH PLD6 COL16A1 ALAS1 AIP HCK PGM1 SDHB SH3BGRL3 DEF6 COL10A1 TPSAB1 SH3KBP1 TMEM52 DTX1 CD33 SPARC AJAP1 CD300LF TCIRG1 CORO1A TMEM119 THNSL1 SRRM3 ADAMTS14 PTGR2 VASP SEPTIN8 PPM1M CPEB3 PDHA1 PTN MMP11 CACNA1C PCDHA5 SAMD14 PCOLCE SYNDIG1 PLIN5 RFTN2 NFATC4 DOK3 CYSTM1 STMN3 PGM5 LILRB3 CTSB SOX17 ADAM9 MMP1 UQCRC1 AIF1 HBM CLIP3 CD48 KIF5C IER5L IBSP HEYL COL3A1 PSTPIP1 TMSB4X REPS2 TRIOBP SPRY4 GPR68 CTSG AFG3L2 SH3PXD2A MMACHC ETFRF1 MARVELD1 NR3C2 TSHZ3 MKNK2 GCSH RAC2 SLC16A3 CPNE2 OLFML2B C3orf70 ZYX TEX2 CPXM1 LILRB4 AKAP1 PLA1A LUM KIAA1549L SYDE1 STXBP6 C22orf39 S100A9 CLMB WNK2 NRGN CLUH ENTPD1 HINT3 HACD4 PCDHA2 MT-ND4L SIRPB2 RORC MATN3 ITGBL1 IGFBP7 CYBA ZNRF3 PCDHA11 MRPL40 SLC4A1 DLD SOX11 LST1 CDH11 GAL3ST4 CHST11 CHPF2 CPVL NR5A2 AFAP1L2 KCNE4 FITM1 FLT1 THBS2 DBT PTPN3 PCCB FZD2 TPSB2 AK3 ATL2 BMP1 RHOG PEX19 PDK4 C3orf80 CACNB3 ADCY4 PROCR ABI3 ENG TPPP COQ8A RAB31 FPR1 DHTKD1 TMEM185A APOO EMILIN2 CCDC184 EVA1B TRAP1 CLEC11A VWA8 CMIP TMEM200A ATP5MC1 SLFN12 HBD S100A1 PILRA TARS2 SLC38A5 SPRED1 PTAFR PPP1R1A RFX8 GPT2 RBP7 TYMP ULBP1 RFPL4A STAB1 MCCC2 FCN1 JAK3 TRO IKBIP RGS17 SPON1 CLIC3 SH3GL1 COL1A1 COL6A2 SREBF1 MAN2B1 TLE3 LONRF3 ACAT1 DDI2 FCGR1A ADAM12 DPYSL2 ACYP2 SHKBP1 MFAP2 LYZ DCAF8 CSF3R COTL1 PRTFDC1 ABRACL CPA3 PHKA1 NNT LYRM1 TUSC3 KLF15 AGL GAREM2 NCF2 THBD HBS1L ARHGDIB CXADR CECR2 CHST2 TBC1D8 BCKDHB EPB41L1 SLC5A1 CYP2J2 SLC2A12 MNDA HADH TIMP1 CLPX QSOX1 THY1 PLAUR NEURL1 WDR1 GLDC CHST1 UQCC1 CKMT2 S1PR3 GLI2 ESAM CHRNA7 TWIST2 GIPC2 DTX4 CATSPER1 PLEKHO1 LAIR1 IFI27L2 PPEF1 SPACDR ATPAF1 MYL6 PRAF2 PABPC4L C3AR1 EFNB1 IL27RA RNASE6 FMNL1 LARP1B CCDC74A CEMIP EFEMP2 CDH24 SNAI1 SLC29A2 SIGLEC5 JAM2 TMEM38B TSLP SRGN TSHZ2 NTN1 LGALS1 TMEM143 MT-ATP6 ITGA5 SMOX PCDHB6 KRT17 EGFL6 KIF16B TMOD1 COL5A2 CNTNAP3B MAOB HBA1 ATP6AP2 MT-ATP8 PSRC1 CNN2 CTSK HBA2 S100A8 SLC25A1 FAM184B MBOAT7 ACADM FAXC CAPN6 NDUFS1 SHOX2 RAB17 SLC25A4 ADCY7 CPED1 SPOCD1 SLAMF8 PLCB3 OSBPL1A COL5A1 MYOM1 FOXF2 FLI1 RELN C1orf162 HDC CD53 EVI2A SP5 CMKLR1
